Gene lists read by software from the paper's tables and supplementary files (Rummagene). Names were converted to human gene symbols, whatever the organism studied; row order is not kept.

Genes (11): PRDM1 EOMES PAX6 SOX17 DDX4 DPPA3 GATA6 TBXT CDX2 AFP KLF4
Column: supplementary_file_3_table_s1-s6_ioad041.docx-4-Antibodies
Caption: DAFs, and HAFs were planted on T75 culture flask and cultured in M10 medium (**Supplementary Table S1**)  Click here for additional data file

Genes (37): ENO2 CASP8 SOX2 NANOG KRT7 ASCL1 EGFR HAND1 CASP4 GATA4 GAPDH ESRRB SOX1 CASP3 ELF5 BAX TFCP2L1 ENO1 CASP6 HK2 BAK1 FAS PAX6 FGF5 CDX2 GATA2 GATA3 CASP1 HNF4A DES POU5F1 GBX2 PFKP TFAP2A AFP PKM DFFA
Column: supplementary_file_3_table_s1-s6_ioad041.docx-5-Target
Caption: DAFs, and HAFs were planted on T75 culture flask and cultured in M10 medium (**Supplementary Table S1**)  Click here for additional data file

Paper: PMC10266948
